Paper: PMC6749051 (part 2 of 2)
Source: Rummagene, which extracts columns of genes from supplementary tables. Genes are given as human symbols even where the study used another organism, and not in the table's order.

Column: Table_1.xlsx-Table_S4-Unnamed_1
Caption: make our results more reliable, three analysis groups related to IAV infections were designed (**Supplementary Table S1**)  Click here for additional data file
Genes (1087): NRL E2F6 HNRNPD ZNF292 LBX2 RARG PAX8 SOX13 NR3C2 E2F8 MTF2 EHMT2 SMARCB1 MAD1L1 NR1H3 TCF4 CREB3L2 NRF1 MLLT3 CSRNP2 PTGER3 TSN GMEB2 ZNF350 ZBED1 ZNF500 FIZ1 TOPBP1 ZNF419 ZKSCAN2 ONECUT2 GTF2A2 IKZF1 HMX2 ZBTB8A SF1 SIRT6 ZNF420 STAT1 MNT ECSIT MAZ ZNF41 NR1I3 ZNF397 SP5 EN2 CDX1 HDX CERS6 ETS1 POU4F2 MED1 AFF4 TBX3 NHLH1 NEUROD2 SOX17 SREBF1 ESX1 GLI2 TFE3 KLF2 NAA15 CREB1 PPARA MYBL1 NKX2-5 MYNN KLF10 ZNF668 ZNF143 SMAD1 ATF1 SUV39H1 ID2 RUNX1 TSC22D1 GATA4 TCF3 STAT3 ERBB3 ESRRG FXR1 PKNOX1 STAT4 SATB2 RSL1D1 ZNF165 TXK CLOCK HMGB2 KLF8 HOXA13 RNF4 NFYA PARP2 SMC3 MYF6 IRF1 MEF2D SMAD2 NACA POLR2A CDK9 ZNF770 NKX2-1 MTA3 BMAL1 EED RNF10 NFIA TCF20 SLC30A9 HMG20B NFAT5 CTNNB1 SIX2 EYA1 LHX2 MAFB ZBTB38 BLZF1 PPARG NR2F6 RCOR1 TIAL1 HOXC4 LCOR MYC FOXE1 HOMEZ MYOD1 HOXA4 TAF12 LHX6 MSX2 YEATS4 IGHMBP2 NR4A2 PRDM10 EYA2 TOX3 LZTR1 ILF2 SOX12 E2F4 IRX5 HMGB1 FOXJ2 ZBTB32 HNF1B CERS4 RERE ZGPAT SIM2 HOXB8 ID3 PLK1 ELF1 ENO1 KLF17 NKX2-3 RB1CC1 PAX2 VSX1 TAF5L MNX1 NCOR1 PHF1 ALX3 SMAD4 MUC1 IRF8 MAX SKI IFNGR1 POU2F3 ZNF70 KLF14 TAF1B PSIP1 TRIM16 TFB2M CREM DRGX MECOM ZBTB7B TFAM ELF4 RXRB ZSCAN29 TAF11 CNOT7 ZNF217 HESX1 CITED2 FOXE3 ZSCAN25 PBX3 POU5F2 ZNF219 PRKN SP8 ZKSCAN4 NKX2-8 NFYC NUP98 NONO ESR1 LBX1 TCEAL1 MYEF2 MSRB2 POLR2G FOXS1 ZXDA XBP1 TBPL1 VSX2 CDK7 RBL1 MYCN HCFC1 NR0B1 ELL SMAD7 ONECUT1 GTF2E1 RXRG IER3 KLF6 ZBTB35 JDP2 ZNF189 TRIM28 SCP2 HNRNPA1 RBCK1 ZBTB2 CHURC1 LHX9 MRTFA FOXI2 TAF10 ZSCAN1 ZNF576 ABL1 HOXC10 GTF2E2 ZNF37A MAFK ELK3 BMAL2 LIN54 KDM3A EP300 ATF6B FOXL1 FOXI1 PCGF6 LHX1 IKZF4 HINT1 MLX ZBTB33 ZNF33A ZNF703 ZC3H12A LHX3 EN1 BCL6 CEBPD PRDM2 KLF12 TP73 ZBTB20 TAB1 CERS5 ZNF75D BRD8 ZNF513 FOXP4 ITGB3BP SSB ZSCAN16 NKX1-2 ZNF134 CDX4 TADA3 SF3B1 BACH2 CBX3 HAND2 NFX1 NFKB2 SMARCC2 JUN ZNF92 BMPR1A GTF3A GATA6 ETV7 TGIF2 HMGN3 SOX4 KLLN TRIM22 RCOR2 ZNF711 GATAD2A GPBP1 OVOL2 ZFP90 SMARCD3 SMARCA1 NME2 HDAC1 NKRF SALL2 TLE4 NPAT ZNF446 ILF3 ZEB1 ZNF90 BCL11A FOXP3 THAP11 EGR2 RSF1 MYOCD ETV6 HIF1A TFDP2 TAX1BP1 ELK4 SUPT4H1 NFATC3 BTAF1 SOX30 CDKN1A DLX4 HIF3A PDIA3 MIXL1 FOXA1 GFI1B ZFP37 ZNF174 MLLT10 BCL3 ZNF417 SP140 CSDE1 HOXC9 PAX9 KLF4 FOXQ1 CHD2 ZBTB44 UBP1 TSC22D2 ZNF175 NKX3-2 THRB TCF7L2 E2F5 ZNF138 RFXAP PURB ZNF155 SOX9 RAX SOHLH2 ZSCAN31 ZHX3 ZNF444 STAT6 FOXH1 RFX1 ZNF628 GRHL2 ZSCAN12 AFF1 PPARD ZNF638 SOX10 ZNF300 SIX5 PCGF1 CBFA2T2 RUNX2 FOXP1 MXD3 PHF5A HOXC6 UNCX GSX1 HOXD1 ZBTB7A SUPT5H SMAD5 HOXD3 CREBL2 HOXB2 EGR1 NACC2 MESP2 NR2C2 HOXA5 NUCLEOLIN SEC16B ORC1 HSF4 SCAND1 OTP SMAD3 ERF ZNF35 BACH1 SS18L1 NR4A3 MAPK8IP1 PHF20 TFEC ZNF18 DDN EVX1 ZHX2 ZIC1 HEYL LMX1B TFCP2 HNRNPA2B1 USF1 GATAD1 FOS ZNF488 ARNT SCAI CIC MEF2C MESP1 HOXA9 ZBTB17 ZFP36 LITAF PGBD1 NAB1 ZSCAN5A HIVEP2 DUXA PBX2 POU3F2 RB1 TAF2 ZNF268 HLTF MAFG SIX6 GLIS3 MYOG ZNF277 HMGN2 ZFP69B TCF25 SEBOX GTF3C2 PAXBP1 HNRNPL HES1 THAP7 E2F2 STK16 TBP GLIS1 FOXO3 ZBTB4 IRX3 UBTF GTF2IRD1 MTA2 SNAI2 ZFP36L2 GBX2 TIA1 SUPT20H VEZF1 RHOXF1 MTF1 POU2F1 PHF14 WNT5A TSC22D4 IRF3 NR2C1 BCLAF1 CREB5 MSX1 YAP1 HMG20A HR NFATC1 HOXB9 ZNF3 CCDC59 JUND SCYL1 SOX5 ADNP2 PES1 ARID3A FOLR1 ZNF76 HSF2 ZNF19 TFEB DDX17 MYPOP BARHL1 ESRRA ZNF215 NR5A1 ZSCAN9 TCEA1 JARID2 TAF5 HOXB3 USF2 REPIN1 RBMX EZH2 ZNF492 YY2 ZNF45 EPAS1 POU6F2 FOXJ3 NEO1 SP1 ZNF496 HOXC5 ZNF746 HSF1 ATF3 NOTCH2 HDAC2 STAT5B HBP1 RAD21 PRDM16 MLXIP FOXC1 MBD1 FOXK2 CTCF RBPJL CRTC2 IRF2BPL ZKSCAN7 SOX21 TCERG1 PA2G4 LMO1 RARA PRRX1 FBXW7 VAX2 TGIF2LY PBX4 CC2D1A TCF15 ERCC3 BATF YY1 AHCTF1 ZNF367 ZNF69 GATAD2B ZSCAN18 NR3C1 ZNF396 KAT2A FOXA3 RFXANK CTBP2 CCNT2 NR5A2 HNRNPAB HNRNPK MLXIPL ZNF256 POU4F1 UBE2V1 PURA MTA1 THAP1 RARB ETV3L PAX7 ZBTB25 NFATC2 CSRNP1 TBX10 SP4 RAD54B RFX4 TCFL5 TAF6 REXO4 XRCC5 KDM1A JUNB FOXN2 GABPA IRX6 BMI1 ZNF282 ZNF16 ZRANB2 CNOT8 CXCL12 TTF1 ZIC5 SMAD6 TEF BHLHE40 SALL3 PAX4 EDF1 EGR4 KLF16 TEAD2 TP53 AATF IRF2 PLAC8 NELFE NR0B2 ZNF653 FOXD4 DAXX ZIM2 ZNF169 NFYB PPARGC1A TFAP2E STAT2 PHTF1 GTF2F1 SP2 ZFHX2 NFE2L1 RBMS1 SETBP1 DLX2 DMRTA2 PHC1 HOXA1 ZBTB48 L3MBTL1 PER2 GRHL1 TRIM29 ELF2 NCOA1 GTF2F2 EHF TFAP2A LMO7 ZFPM1 BARX2 ZNF232 PLSCR1 ZNF157 ID1 ZNF91 BATF2 LDB1 IRX2 ATF4 ETV2 TRA2B NR1D1 PRR13 ZNF213 HSFX1 SOX2 IRF5 TSHZ1 GTF2I PROP1 MEF2A CREBBP BHLHA15 RPA1 NR2F2 E4F1 DMRTA1 SNAPC2 SIM1 KLF5 WT1 SRRT HHEX TAF4B FLI1 PLAG1 ZNF398 FOXA2 CBX7 SIX1 HMX1 NHLH2 HOXB7 TLE3 PCBP2 NFE2L3 TAF9 LIN9 DRAP1 ZNF281 SMARCA4 DEAF1 CSRP2 PHF8 SP7 PREB NR4A1 SPIB SNAI3 ETV3 FOXL2 TFDP1 PDHX HES6 TCF12 EMX1 SMARCC1 SPDEF GZF1 NANOG ZNF202 ZBTB18 SRSF6 MITF FUBP1 RCAN1 HOXA3 CBX5 PITX3 GTF2H3 SRF SNAI1 GLIS2 SUZ12 PYGO2 PHB1 HOXC8 RBFOX2 TBX19 STIL HDAC8 ISL1 IRF7 PFDN1 MN1 TLX3 IRF6 BCL11B SOX8 ZKSCAN5 ZXDC HAND1 CUX1 HOXA10 MEIS1 SNAPC5 ZNF274 NFKB1 ZSCAN20 ETS2 PAX5 ETV4 TFAP2C OAZ1 REST TRPS1 ZNF384 ZNF71 CHCHD3 MYBL2 CHD7 HMX3 BRF2 TEAD1 ETV5 ADNP ZNF461 ATF6 ZNF263 OVOL1 HINFP LMX1A CREB3 FOXD2 PCBP1 MSGN1 CTBP1 POU3F1 ZNF81 ZSCAN2 ZFHX3 CNBP ZNF160 GMEB1 RPS6KA5 SUPT16H DEK ARGFX SLC2A4RG RFX2 AR NFXL1 ALX1 HNF1A ZFP64 TAF7 NCOA3 RELA RUNX3 PRDM5 NFE2L2 ZNF24 FOXF1 ZNF236 ZNF671 CEBPG NR2F1 ZFPM2 ELF3 FEV ZNF449 E2F7 KLF1 HOXB4 NSD2 HNF4G MAFA DDIT3 RORB ALX4 ARNT2 ZNF93 SH2D2A MECP2 MYRF ZNF85 FOSB SREBF2 AKNA MTSS1 ZNF394 KDM5B HIVEP3 LRPPRC IRX4 NFIB NR1H4 GCM1 NR6A1 ZNF589 TCF19 HOXB13 GCFC2 GAS7 HMGA1 ZEB2 NFATC4 BANP RORC PLAGL2 ZBTB16 MYB ATF2 IRF9 NPHS2 MZF1 CREB3L1 CIZ1 MBD2 GTF2B SPI1 HIVEP1 TAF4 HOXB6 WRNIP1 FOXK1 ZNF80 BUD31 ZNF148 CREBZF ZNF207 DMRTC1 GTF2H4 FOXB1 NPAS2 SETDB1 XRCC6 TADA2A FOXO4 HDGF BDP1 ZSCAN21 HMBOX1 RFX5 BAZ2A POU6F1 STOX1 TULP4 CERS3 EGFR ATF5 NKX3-1 CERS2 YBX1 TEAD4 NOTCH1 SP3 RREB1 GATA3 PBX1 FOXN3 FHL2 MXI1 ZFAT PAX6 ZSCAN30 ZFHX4 LMO4 BTG2 ZNF133 ZSCAN5B SLC26A3 TGIF1 NACC1 ZNF267 IRF2BP1 ZNF197 LYL1 ZNF33B CDCA7L ARX TWIST2 HMGN1 BRCA1 PCBP4 HOXD9 ZNF395 PHF10 NAT14 CEBPZ NF1 TLX2 ZIC2 MEIS2 FOXO1 SCMH1 HOXD10 ETV1 TAF13 MXD4 DLX6 SUPT6H OTX1 NOTO EBF4 ELP3 LRRFIP1 DPRX GLI3 REL NEUROG3 ZNF692 FOXM1 RXRA NME1 MXD1 ZNF652 TCF7 ARID4A BRF1 KLF7 HEY1 LMO2 DMBX1 SNIP1 BNIP3 AHR NFIC MAF1 SIN3A MSL3 KLF13 PITX1 SKIL KCNIP3 SHOX2 SCML1 NPAS4 KAT5 NR2E1 CBFB THRA TBX18 PARP1 SIX3 HIRA KAT7 ZBTB14 MEF2B TRIM25 POU3F4 MEN1 TTF2 PLAGL1 XRCC4 ZNF117 TEAD3 NFIL3 MGA CDC73 VDR E2F3 POU5F1 ESRRB BAZ1B ZNF224 CEBPB TAF1 FOXD1 ZNF641 PCGF2 ASCL1 HOPX TAF1C MAF MAFF SPEN ZNF140 ZNF132 ZGLP1 FOXN1 ST18 POU2F2 ZHX1 NUP133 SNAPC4 ZNF639 CREBRF HIC1 CUX2 ZBTB5 NCOR2 ZSCAN22 LEF1 ZNF83 YBX3 ZNF410 FOXD3 RELB ZC3H8 TAF3 CC2D1B TPRX1 TWIST1 SH2D1A ZNF750 TFCP2L1 ZKSCAN3 RBPJ SCML2 HOXB5 TBX6 SATB1 GABPB1

Column: Table_1.xlsx-Table_S5-Table_S5_Prediction_accuracy_of_lasso_and_lm_linear_regression
Caption: make our results more reliable, three analysis groups related to IAV infections were designed (**Supplementary Table S1**)  Click here for additional data file
Genes (1459): AKT1S1 BTG1 COPE SPINK13 SEC61A1 AMPD3 RBM47 EHBP1 BAP1 DAPK1 KRTAP4-8 SH3BP4 ZFP3 UMODL1 DBNL ARVCF TRIM23 MARCHF7 TNK1 ARSK TINAGL1 KIF19 KLK3 SOCS3 SMPD3 HEPH NEGR1 SELENOT SGSM2 CCL24 FBH1 DDX60L RAB33B LHFPL7 IFFO1 PIAS4 NMUR2 TLN2 PXDC1 EI24 PGPEP1 ITGB2 CT55 SNAPC3 CD79A OR1D2 CLUH CD300LB SUN3 TRIM21 IL9R EVPL WDR17 PRR16 CYP2J2 IL23A PITPNM3 TBL1XR1 SNX33 IRAK1 OPN1SW KLK2 KRTAP11-1 RTN3 RFWD3 FOXRED1 CHSY3 DBNDD1 FAM131C ZNF727 PPP5C MAP9 JRK APOL4 TOB1 EHBP1L1 LBH PBOV1 KDM2A GNAQ HRH2 MX1 TNFRSF10D ADGRD2 METTL14 SCOC UGT3A1 TOMM20L DAB1 TBC1D22B ZNF844 GET1 UGT1A8 MTPN MAN1B1 MARCKSL1 RUMY4 ZNF451 PTP4A2 OR10H2 SLC16A11 RAB5A RAP2A RAPGEF3 USP44 TRAF3IP3 API5 HERC6 TTC14 LRATD1 SIGLEC15 ATOSB THAP12 CNN3 ATP6V1B2 ARIH1 GARIN5A PHF11 CASQ1 GALNT12 KRTAP10-8 MDN1 TVP23C ARB2A RNF180 CD99 DCT SLC16A4 NT5C3A TSPAN13 PLAAT2 ABCA2 ELN PEF1 HHAT TUBB MLF2 ARID4B INPPL1 APOL6 ISLR2 H3C7 BSG COMT YARS1 KRT31 ADAR CXCL8 CDC42BPA PSMB9 TMA16 MCU IFI16 TTC4 NBPF6 CAPN1 NOL6 IFIT1 KRTAP5-4 MRPL57 TRIM2 HYOU1 CIP2A PRCC TPBG ZHX1-C8orf76 ASTN2 TRPM7 ANKRD37 TRPC6 CALU ALKBH5 PABIR3 USP6 RNASE4 GLMN JADE2 IQCJ-SCHIP1 ACLY MAPKAPK2 IFIT3 HDIP1 PNPT1 DDX60 PRKDC SIGLEC16 GLO1 ASPNAT CDK20 ITGAM NFKBIZ MICALL1 NUCB1 LGALS9 FAT4 COPS7B SPTBN2 CFL1 C17orf67 CDC37 TRIP10 URM1 LMAN1L FAM168B PANX3 IFI6 SMIM12 ITGB1 GLUD2 TPMT COL27A1 TATDN3 IFITM1 PFKL RIN1 TACR2 BECN1 PIAS1 HCN2 AMPH SDF4 NSMCE3 SNRPB ART4 HCRTR1 CASTOR1 TBC1D32 NPEPPS OR2AG2 C8orf58 CHD1 BMP8B CRABP1 PTGES3 SLC45A2 PHB2 HUWE1 TMED9 TPD52 GPSM1 CIITA SLC4A2 AURKB SEMA4A EPHB2 RARRES1 SLC50A1 AP2A1 PLCH2 FGFRL1 ALKBH8 SMIM5 LDLRAD4 SKA3 GALNT2 TIMM44 NANOS1 ST3GAL1 IFIH1 SHOC2 UBQLNL TJP2 ABHD13 TCAF1 CCR1 IQCN PIKFYVE SLC39A7 NEK2 MORF4L2 NEK1 SAMD9L STEAP4 RPN1 STOML2 SLC39A6 SLC44A4 BCL10 DEFB132 EML3 GFRA4 UHRF2 OAS1 PLIN5 TTYH3 PTPN9 TMEM40 DHX58 FAM131A ERN2 MED29 C20orf144 MRPS18A DDX42 TRANK1 LONP2 RNF213 GOLPH3 SPTLC2 FGFR4 SUSD3 PPFIA1 TIPE1 NEK7 FBP1 NUP210 RASGRP4 ZNF709 APH1A FSTL4 M6PR NNAT HNRNPCL1 GABPB2 BCL9L UTP4 MT1M CAPZA2 RPL36A-HNRNPH2 OPN3 MMP28 ACTN1 FMNL2 AGRP MT3 OTUD6A EXTL2 KCNH2 GLYR1 SIK2 KRTAP10-2 ZNF644 KDELR1 PSMG3 SHFL EXD2 DCAF1 RNF224 WDR48 PRUNE1 CCDC47 MS4A1 TNKS2 TTLL4 FBXL16 FRYL ECE1 DIO2 USP43 SIRT2 LCE1E ZNF853 FUBP3 SLC25A51 AP5S1 RAB29 RBM43 VASH2 STK38 TRPC4AP OR52I1 TXNRD1 GPRC5A ATP10A FAT3 SVEP1 EIF2AK2 LGMN OPRL1 UBE2D1 LMAN2 TGM6 UBE2E1 FCRL2 FCN3 OR10P1 HSH2D IL34 ARHGEF15 SNRNP48 HCST MFHAS1 ALPP CARMIL2 ANP32D RNF40 GGN DIS3L2 SYNJ2 ZNF578 SLC30A6 SCG3 C2 CCNY TMEM221 PHF20L1 SLC1A5 DYNC1LI2 CEACAM20 HERC3 CMPK2 LYSMD3 NBPF14 RABL2B GRIN2A HIBADH EPSTI1 NMI ERMP1 CDIPT NUTM2D LENG8 CSN1S1 COPG1 RANBP6 NFATC2IP ACBD4 PRRC2A NTRK3 KRABD2 H4C4 TBC1D3B SEC16A DAGLA APPL1 PARP4 GBP3 ATOH8 PCBD2 TOLLIP NMD3 LUZP1 ANKLE2 ITPRID1 DCHS2 MATN3 PGRMC2 ZMAT3 TSPAN12 SLC71A2 SLC35G1 KANK3 CZIB CYP3A43 MATR3 HAP1 APEH NUMA1 CRIP2 NAF1 ARMC9 PRB1 PTCH2 DDX39B GBA3 RBM11 L1CAM PNO1 GRID2IP KCTD14 LRRC57 RCC1L LPCAT4 LRP10 TSNARE1 TLR3 PDS5A MAGEA6 SRP9 BAG3 MTM1 CLK3 TM2D3 PPP2R1A NKAPL FRMD1 EXOC5 CRK CLINT1 GGT1 FREM2 UBD SPATA31G1 RAB14 INO80 ARF1 CTAGE1 POT1 ILRUN WSB1 EDA2R CD46 ISG20 ZBTB3 TMEM170B ZNF738 WDR1 QKI BCL2L11 SLC5A6 LONRF1 KBTBD11 ZNF714 EXOC6B POTEE OR8D2 RPP30 OR4X2 RDX RHOC COLGALT1 UBE2E3 CNTRL KCTD5 TAAR8 TGFA FLYWCH1 NEDD9 FCER1G MAD2L1 COX20 RBM15B SFXN4 TDRD1 MIMS1 GPC3 PSMB8 BCL2L1 ARHGEF28 TOMM70 PALM2AKAP2 DCST2 TP53TG3 SLC7A6 NCALD KSR2 PEBP4 DVL3 GAPT SLC35B3 ARID1A SLC67A2 PABPC3 KDM1B STPG3 ZBTB49 ZNF763 UAP1 TMUB2 RANBP3 CATSPERH KCNK15 CD74 KAT6B PML RAB12 PPP1R11 TNPO3 ANK2 KRTAP10-5 OR7G2 ZNF429 TREX1 SMR3A P3H2 PPTC7 OR1J4 KIF21B RBM25 LILRB4 TRNP1 ERLIN2 TP53TG3C SIRT7 SLC18A3 OBSL1 CPLX2 DDOST KCNQ2 GABARAP FAM91A1 GDI2 GLTP ISLR SPEM2 FLYWCH2 MRPL38 PLCB3 NAPA PTK2B ESRP1 KDSR FAM156B KLHL22 LSM12 PTK7 KATNB1 ADAT2 ACBD3 PF4 FZR1 SUSD4 GJB4 CDYL NPHP4 IQSEC3 MRPS27 CLTRN GALNT18 KPNA1 MYO1F AIDA PDIA6 PBXIP1 PSMD3 SMARCA2 CAPN10 ZNF43 SAA2 TAP1 EGLN2 KRT81 SMCR8 MYH14 MSL2 SLC12A5 RHBDL1 KRT32 TMEM151A SPATS2 GPR88 ZNF468 H1-10 NADK CLDN7 H3C11 SHKBP1 WNT7A FGF2 TRIM5 OLFM4 PCDHA7 PATL2 FURIN ABHD2 CIRBP GRIN3B CFAP184 ZNF680 SOFU1 UPB1 CCM2 GNA11 POLE NLRC5 CSK MPDU1 DNM2 TRIM38 YWHAE SECISBP2L CAPN7 CRACR2B ASXL2 EOLA2 FAM178B PPIB ZNF418 RAP1GAP2 SNCB IDO1 ABCD3 GRK5 CPNE2 CAPN5 MTMR12 MUSK CAB39 ITSN2 GEMIN2 NYX IL1RN RIC8A RGL2 SPRR2E HNRNPH2 MAG HELZ2 LONRF2 HPCA CHD1L PITHD1 STXBP2 OASL CCND1 KIFC1 CCDC68 KRT73 DHX40 ZC3H13 GRAMD1A POFUT1 ARHGEF2 SLC22A31 ERG28 ZBTB6 IL22RA1 TYW1B VBP1 SLC15A4 RASA1 SP140L DPYSL2 ZNF469 SERPINE2 TTC36 APMAP SPMAP2 CLEC11A CGB2 SLC39A10 FBXW4 GNAZ TRAF7 CDKAL1 RAB4B ARCN1 HMCES COL10A1 EPS8 CCDC61 KRTAP4-11 IGFBP4 CASC3 SLC25A22 DCAF8 TRIM14 AMZ1 LASP1 OR1S1 TMEM165 ACTL8 KCNT1 P2RY2 NTNG1 DPH6 HNRNPA0 GLE1 LSM4 PTGES2 PDZD4 KRAS ZNF430 PCDHA5 ANKIB1 ACIN1 SLC39A1 SAMHD1 IQANK1 ITGB6 LYNX1 DTNA CAMK2N1 ANKRD36 PIK3R1 ST14 MFAP5 CARD16 WFDC9 NBN CD177 STIM2 MTERF1 TCEAL2 GRIA4 PROM1 ATPAF1 FAR1 ICMT ENPP1 GLUD1 TAX1BP3 PCDHB13 ADSS2 RSAD2 C9orf153 CFAP276 RBMY1B UXS1 ARGLU1 OR4A15 PTBP1 FMN1 DCTD UBXN4 SLC34A3 MX2 GSDMC GCH1 CLPTM1 CDC14C ZCCHC2 BRMS1L OSBPL8 TONSL PSAP LRRN2 DBR1 SGPP1 HERC5 GPR160 TECR PCDHGB1 STAG1 MINPP1 SFTPA2 ALG10 PLAAT5 PRRG4 SNRNP70 ELOVL1 AHCY DSG2 FRS3 SV2A ZNF737 TMED7-TICAM2 RBM20 SEPTIN6 SHQ1 SH3GLB2 FAM193B RDH13 LHB ZNF808 MED23 ASAP1 NBPF10 FECH BPNT1 NSG2 DNAJC5G RNF8 CD8A RNASE13 NEURL1 RUMY1 LRRD1 MAP4K3 KIF2A TUBA8 FAT1 LANCL3 ITGA3 IPO9 XPO1 ASIC2 CNOT11 CNTNAP3B PTK2 SLC19A3 TRHR DUSP26 CIMIP5 RNF20 OR5L2 F2RL3 DBF4 TNRC6C IL1R1 TDRD7 MIF4GD PDGFRL RAI14 NT5DC2 TSSK1B SLC25A53 RNPS1 ZNF319 TRAPPC3L PDGFA TTC31 H4C13 ARHGEF1 ZFP91 REC8 PPP4C NRBP1 ANO8 TMEM120B CYTH2 SULT1A2 FAM181A KCTD18 CDCP2 TPM1 RNF19B RGS5 CCHCR1 PAPOLA MT2A PFN2 CYP1A2 BTN1A1 RTP4 B4GALT5 FUS SERINC2 KRTAP5-2 KRTAP19-5 MRGPRE CHRFAM7A DDX3X GEMIN5 CRLF3 FBXO3 GCLM ELP1 CHIT1 RYBP CCDC107 THOC1 KXD1 RIGI UCP3 SPRED2 SPAG1 CLHC1 OR7C2 EEF2 DTX3L SEC24D FIGNL1 ALDH1A2 FMO1 OR51G1 PPP1R14A APBB1 SEMA4B IL18RAP SLC7A5 RADIL WAS ZDHHC7 STIP1 TENT5A SF3B4 CPEB1 SLC25A34 EFNB2 CNN2 ELAVL1 DCAF12 PARP14 GMPPA CAV2 INTS5 CBX2 PLPBP CANT1 RRM2 NUP160 ATXN7L3B CATSPERG SDC4 MINK1 XRN2 TMEM52 BCL7B GSPT1 ACP7 CEBPZOS TOP1 EIF4G1 ALCAM SS18 DAAM2 RAB5B POLD2 SLC6A6 CCNG2 USP21 GRINA KIF21A ARHGAP4 GNPDA1 VCY GRIK5 PSENEN CCN2 ATG16L1 PRKCSH ERLIN1 ILDR1 CAV3 CDK2 GOLGA6C TBXA2R ALPG LRCH1 FAM135A TRA2A OAS3 SLC14A2 WDR20 SMS EXOSC6 DZIP1L ANLN FAP RPL7L1 NECAP1 ADAMTS1 PRPF4 PJA2 GPAT2 TBC1D17 NGEF ABHD3 GLUL COQ10B ACER2 GPR55 ATP6V1E2 CMTM1 UBE2L6 APAF1 NECAB1 DPYSL4 NUTF2 ISG15 IDH3A VPS53 PARP10 TOR4A NUDT15 OR10J5 GPR37 CD9 RERG DNAJB14 NPTN C5orf22 TMEM47 SMARCD2 IFI44 ERGIC3 OXTR PPME1 TLCD4 OAS2 IFIT2 TMEM121 ZNF479 UTP20 CNOT12 DLG1 GOLIM4 SLC25A17 OTOF XPO6 SPIN3 ERICH2 H3C12 LRP11 CAPS KIAA0930 CRHR2 WDFY1 LAMP3 MTURN PRKACA LY6E KRTAP3-3 TMPO MED28 ACTBL2 SLC2A10 MOV10 ACAP2 KRTAP10-12 JUP GPR119 P2RX3 MYL9 PRKAG1 AGPAT3 MAT2A ENSA NUDT19 FADS3 TBC1D4 CSNK1A1 RFC3 TMEM201 SPIRE2 LAT2 TNFRSF25 TM9SF1 RAB40C LGR6 CCNK DUSP5 GBGT1 COMMD2 ACER3 GCG GTF3C1 ATP2C1 CERK RPL27A UGCG THAP5 ARMH3 PIGY ACE2 ICOSLG FAM3C SAMD9 GPATCH1 PRDX3 TLE6 MOCS3 PIK3AP1 CXADR VEPH1 SRSF9 IFIT5 GNB2 PIK3CB PPFIBP1 S1PR3 SGTA LYG1 KIAA0319L LTBP3 HMGN4 ZNF254 WDR82 C5orf58 CDC34 XPOT MSANTD2 AGK B4GALT1 HRH3 TRIM77 DNAJC18 IL4I1 LRRC41 DEPDC1 CTSC RNF216 PEA15 ACTN3 DISP2 EPHX3 RNF113B CCNG1 LRP1 KIFC3 PNRC2 RCN2 CXorf38 DNA2 OR7A17 LILRA1 DTX2 MKI67 TES SRSF12 IFI27 CSNK1G2 GBP1 ASB10 POFUT2 CACNA1C TRIM10 TRAPPC11 MAGED2 USP18 TAF15 CENPP DNAJC22 ARSJ BBX RASD1 MAT2B CLN8 BORCS8 GBP4 ATP11B TNFRSF12A CEPT1 IST1 LZTS3 POTEF KRTAP10-9 INHBC SIAH1 UNC119 ARHGAP35 KRTAP19-2 GJD4 R3HDM4 CHST14 KLHDC3 LGALS9C TRABD PRMT1 CNIH2 BCL9 PRSS36 ZCCHC4 CEMIP2 SLC22A17 PUM2 SMIM10L2A IGF2R EIF1AY APOL2 THOC6 LGALS3BP TMEM140 LRRC10 ROM1 RAC2 AUP1 ZDHHC18 LRRC58 IPO7 GP1BB PACSIN2 SIRPB1 RINT1 RBM3 XDH SP110 ACSL3 OR2B2 TPBGL DEFB129 MAPK9 ACTR1B MS4A5 CROT AKR1C4 CHPF2 OR6K2 GOLGA8T PKN1 SLC3A2 G6PD OR8D1 ANKFY1 TOMM40 CAP1 WNK4 MT-ND1 DPT EDEM1 RASD2 EPB41L2 SLC15A3 ACKR1 SEPTIN7 USP9X SLC30A7 DERL1 GPX7 WBP2 OR5K3 IFI35 TNFSF10 LINGO4 KRTAP19-8 AP1AR EIF5A KDM2B ZNF676 WASHC2C SECTM1 KRTAP9-1 CABP7 H3C4 SLC22A23 RNF169 TCEANC2 SEL1L AXIN1 CDR2 SLC35A5 H1-2 IFITM2 DHDH TAGLN2 C1orf115 TTC12 NCS1 RASGRP3 SRP68 BTNL8 ADPRH BTN2A1 CCDC117 LRIF1 DUSP3 PARP9 SYTL2 DST FEM1A LAP3 METTL25 SDHAF4 CDK14 PPM1H NRBF2 PARP12 MANSC1 RTBDN HEXD MMP17 SSR2 IFT22 ATG9A DDX11 FTHL17 ANKRD45 SLC17A7 CRNN SLC9D1 LDHD ADAM7 PPP1CA ZNF732 ARPC1B PNISR SPSB1 CHD4 ZNF675 CAND1 KRTAP6-3 ETF1 ABI2 MPIG6B CEP85 PPIAL4G GALNT11 LRRTM1 AP2B1 MRGPRX4 TMEM82 PCSK4 PLEKHA4 CT47A11 COPS8 HPCAL1 CIMAP1B LRP12 CDH2 SAMD1 MAN2C1 PI15 EIF3G TRIM34 GLYCTK PGBDF THBS1 OTOA VDAC3 NBPF3 CRIM1 USP5 DRD4 EPHA2 FBLL1 TMEM231 XAF1 PPM1K CASP8 MGAT5B POTEM KRTAP10-10 PPM1A NLRP14 ATP2B1 GYPA DHRS11 PCNX2 LRCH4 UBE2G2 GNB1 IFI44L PHACTR2 CORO1C BST2 ZNFX1 CDH7 UBQLN4 LRRC27 ZNF527 MDGA1 PRR19 RCC2 RBMXL1 RMND5A SMURF1 TRPM3 BLOC1S1 IFITM3 RAD51AP2 OR10G2 CST3 CCT6B NCOA5 ESYT1 TBKBP1 USP8 HCRT MAP4 PKN2 ADAM33 HINT3 MSMO1 CTSD KIAA1217 TXNDC15 TOP2A H3C10 ARL6IP1 ZIC4 PCMTD1 IGFBP3 FOXI3 FXYD5 MOG LTN1 CYP24A1 BTBD10 NCOA7 NAA40 PRMT3 CDC14B AGER ZAN AKAP10 ENC1 MZB1 NCAM2 GLCE ZNF800 TMTC2 KIRREL2 ZC3HAV1 TUBG2 ACTN4 ZNF736 PRR21 USP49
